Source: Rummagene, which extracts columns of genes from supplementary tables. Genes are given as human symbols even where the study used another organism, and not in the table's order.

Genes (4): IGF2, IGFBP1, IGFBP2, IGFBP3
Column: mmr-32-02-13574.nxml-Table_I-Target

Paper: PMC12131214
